Paper: PMC9033838
Source: Rummagene, which extracts columns of genes from supplementary tables. Genes are given as human symbols even where the study used another organism, and not in the table's order.

Column: 41598_2022_Article_10608.nxml--Terms
Caption: < 0.01, but negatively correlated with helper T cells 17 (p < 0.01) (Fig. **5**)  Correlation analysis between ADAM12 expression and gene markers of immune cellsMacrophageNOS2PTGS2CD163MS4A4AVSIG4iDCCD86ITGAXTFHTH17
Genes (7): CD163, CD86, ITGAX, MS4A4A, NOS2, PTGS2, VSIG4
